Paper: PMC9446586
Source: Rummagene, which extracts columns of genes from supplementary tables. Genes are given as human symbols even where the study used another organism, and not in the table's order.

Column: 13287_2022_3141_MOESM1_ESM.docx-0-Gene
Caption: cells. As expected, freezing RPE at P2D5 resulted in a higher attachment rate at D**1**  Additional file 1. Supplementary figures and table
Genes (7): GAPDH, SERPINF1, BEST1, RLBP1, MITF, PMEL, VEGFA
